Paper: PMC7305383
Source: Rummagene, which extracts columns of genes from supplementary tables. Genes are given as human symbols even where the study used another organism, and not in the table's order.

Column: mmc2.xlsx-Feuil1-Table_S1_RNA-Seq_Gene_List_malbeteau_et_al
Caption: pathway analysis of the 235 differentially regulated genes obtained by RNA-seq (list given in **Table S1**)  Table S1 RNA-seq, Related to Figures 5 and 6
Genes (203): DIXDC1, CDC42EP3, PLCH1, EGFR, GLUL, GJB6, TIPE3, UHRF1, SETD7, PAQR5, CLMB, GINS2, PLK2, ATP8B1, IGFBP5, CALD1, RIMS1, RASSF5, SERPINA10, SALL2, RND1, CCL28, INSYN2A, GSTM5, CCDC88A, TNFRSF11A, SASH1, CDC6, STK24, VGLL1, RUNX1T1, KCNH7, CCNO, WHRN, SPATA33, CAVIN2, CHRM4, MYEOV, SLC6A14, ZMAT4, TIPARP, SHISA2, LMCD1, ZNF703, RASL10B, CORO2B, ZBTB7C, TRIM22, PHACTR3, RAB3B, ABTB2, XYLT1, KLF12, TSC22D3, SOX4, NBL1, NUAK2, LMX1B, STUM, HK2, STK39, FAM13C, PLLP, FAM184B, CAMKK2, PREX1, PNMA2, PLEKHO1, USP7, GJA1, PIM1, FRK, CNTD1, LPAR1, E2F1, PGR, KLF15, MMP15, ORC1, CYP27A1, IGF1R, SLPI, MMP25, URB2, FOXP4, CYP1B1, TRAF5, MCM5, TPRG1, EPHA4, FRMD3, CITED1, MAP7D2, KLF13, ACER2, KCNB1, FAT2, SLC22A23, RPS6KA5, CHST1, RASD2, FHDC1, SCUBE1, MAFB, PACSIN2, NTAQ1, PACSIN1, MTMR9, MS4A15, MYO10, MCM10, LRP8, NAGK, CD44, TTC7A, TAOK3, NCMAP, TRAM2, CPEB3, KCNH1, RANBP3L, XRCC3, DACH1, CMTM7, FOSL2, SLC47A1, LIN28A, IGDCC3, FAXDC2, NIPAL3, GJB2, MYBL1, RAPGEFL1, CLIC6, FRMD6, MICAL2, KIAA0040, MEX3A, FOXP1, CHST11, CEACAM20, RNF43, EGR1, PDE5A, CDH10, TBC1D8, TSPAN33, ABLIM3, MYOZ1, CHAC1, JAK2, CTDSPL, RBM24, DUSP1, ARSJ, TMEM70, APLN, SYTL2, SATB1, PISD, SNN, LRRK2, PDK4, CASP7, NOL3, SEMA6A, GPR161, FLRT3, SLC39A14, GGCT, LHX4, SLC6A6, SHROOM1, SRGAP2, FJX1, AMD1, FAT1, ATP10A, SGK1, COPRS, DLL4, ROBO2, SOD2, ABCA12, DTL, CARMIL2, UNC5B, CFAP20, SCNN1G, L3MBTL3, GREB1L, NDST4, RPS6KA2, CCND1, S100P, AK4, TFCP2L1, MCHR1, ABTB3, ARMC12, CAMSAP1, RTN4RL1, IFFO2
